Source: Rummagene, which extracts columns of genes from supplementary tables. Genes are given as human symbols even where the study used another organism, and not in the table's order.

Genes (110): ACBD5, ADORA3, AGPAT5, ALAS2, ALOX5AP, AMFR, AQP9, ARG1, ASPRV1, BCL2A1, BLK, BMX, C2, CASP5, CAT, CBS, CCR5, CCT2, CD14, CD19, CD248, CD300A, CD33, CD34, CD37, CD3D, CD79B, CD81, CD8A, CD93, CDKN1C, CLC, CLEC4D, CLEC4E, CORO2A, CX3CR1, CXCR2, DDX18, DIAPH1, ELMO2, F11R, FCMR, FXN, GABARAPL1, GLS, GLT1D1, H2AC8, H3-3B, HK3, HNRNPF, HP, IL11RA, IL18, IL18RAP, IL7R, KCNE3, KCNMB1, KLF12, KLRC2, KLRC4, KMO, LAMP2, LCK, LRRN3, MMD, MMP9, NAMPT, NCAM1, NCF2, NCF4, NOD2, NR4A1, OLIG2, PDK4, PI16, PKD1, PLAGL2, PLAUR, PRSS23, PTAFR, QDPR, RASSF7, RGS18, RHOC, RPL28, RPS4Y1, S100A12, S100A8, SIRPB2, SLAMF7, SPIB, SRA1, SSRP1, TARP, TBC1D8, TCEA1, TCF7, TCF7L2, TFCP2, TLE5, TLR4, TLR7, TMC8, TNFAIP6, TNFRSF10C, TRPM6, TXN, TYROBP, VCAN, ZAP70
Column: 1755-8794-4-26.nxml--Gene_Symbol
Caption: A total of 113 genes (Table **2**)  Genes evaluated by RT-PCR in the algorithm development cohortDDX18SSRP1CCT2RPL28XISTRASSF7PKD1AGPAT5GLSTMC8RPS4Y1KLF12LCKCD3DAESZAP70CD81QDPRFXNCORO2ATCEA1KMOTLR7RHOCCX3CR1IL11RAIL7RFAIM3TCF7CD79BSPIBCD19BLKPI16LRRN3HNRNPFTFCP2ACBD5DIAPH1CD37PLAGL2SRA1CD300AELMO2CD33CSPG2CATNOD2KCNMB1TCF7L2PDK4TBC1D8NR4A1CDKN1CC2CLCOLIG2ADORA3MMDHIST1H2AEAMFRCD34A_24_P128361 (AF289562)CD248KLRC4TARPCCR5CD8ASLAMF7KLRC2PRSS23NCAM1TNFRSF10CIL8RBTLR4NAMPTAQP9S100A8NCF4GLT1D1TXNGABARAPL1SIRPB2TRPM6CD93ASPRV1ALOX5APBCL2A1F11RPTAFRH3F3BTYROBPNCF2KCNE3LAMP2PLAURCD14HK3IL18RGS18BMXMMP9S100A12CLEC4ECLEC4DCASP5TNFAIP6IL18RAPARG1HPCBSAF161365ALAS2

Genes (79): ADGRG5, ADORA3, ADRB2, ARG1, ARL17A, ASMTL, ATP11B, BCL2A1, CACNA2D2, CAT, CBS, CCR5, CD248, CD33, CD3E, CDC42SE2, CKLF, CLC, CSTA, DERL3, DHFR, DPM3, EPOR, ETFB, FCGBP, FOLR3, FRAT1, GSTO1, GSTP1, GZMK, HDC, HGF, HSPB1, IRF2, JAK2, KLRG1, LGALS1, LIF, LOXL2, LPGAT1, MAPK8IP1, MARCO, MBOAT2, MMD, MPZL1, NDUFS7, NR1D1, OLIG1, OLIG2, PAPSS1, POLR2L, REEP3, REEP5, RELA, RHOH, RPL10A, RPL34, RPL8, RPS27A, RPS4Y1, RRN3, S100A12, S100A9, SHPK, SLC22A1, SLC29A1, SLK, SMN1, SPSB2, SSNA1, ST3GAL1, ST6GALNAC3, TARP, TCF7, TLR5, TUBB2A, TXN, VSIG4, YWHAZ
Column: 1755-8794-4-26-S2.DOC-1-Gene
Caption: A total of **2**  Additional file 2Data Tables. Table S1 - Significance of Clinical Variables in CATHGEN gene discovery cohort. Table S2 - Significance of RT-PCR results for the 88 genes tested in the CATHGEN discovery cohort, in the non-diabetic and diabetic subsets. Table S3 - The 655 genes identified in both the CATHGEN and PREDICT discovery microarray experiments. Table S4 - The significant biological process, cellular compartment and molecular function ontologies from GO analysis of the 655 genes  Click here for file

Genes (558): ABCC2, ABHD17A, ABHD2, ABHD5, ABLIM1, ACO2, ACOX1, ACSL1, ACTB, ACVR2B, ADA, ADGRE3, ADNP, AGO4, ALOX12, ALOX5, ALOX5AP, AMBN, AMFR, ANTKMT, ANXA2, ANXA3, AOAH, AP1S2, APBA2, APBB1, APEH, APH1A, APMAP, APOBEC3G, APRT, AQP2, AQP8, ARG1, ARHGAP24, ARHGAP9, ARHGDIA, ARID5B, ARPC1B, ASCL2, ATG3, ATP1B2, ATP5F1D, ATP6V0B, ATP7B, B2M, B4GALT5, BACH2, BAGE, BAZ1A, BBS2, BCL2A1, BCL3, BCL6, BCL7A, BEX3, BMX, BOD1L1, BOP1, BRF1, BRI3, BST1, BTNL8, BYSL, CALHM2, CALM3, CAMKK2, CAPNS1, CASP4, CASP5, CBS, CCDC167, CCDC92, CCL3L3, CCPG1, CCSAP, CD200, CD248, CD302, CD3D, CD3E, CD5, CD58, CD6, CD7, CD79B, CD93, CD96, CDKL5, CDKN1A, CEACAM4, CEBPB, CEBPD, CFAP65, CFAP97, CFLAR, CFP, CHI3L2, CIB3, CKLF, CLEC12A, CLEC2D, CLEC4D, CLEC4E, CLIC1, CMTM2, CNTNAP2, COL14A1, COMMD6, COP1, COX6B2, COX6C, CPD, CR2, CREB5, CRIP1, CRISPLD2, CRYBG2, CSF2RA, CSF2RB, CSTA, CTBP2, CYB5D2, CYP1A2, CYP4F2, CYP4F3, CYP4F8, DCXR, DDX11, DDX3Y, DEDD2, DEFA4, DEK, DENND3, DHRS3, DHRS7B, DHRSX, DOCK10, DOCK8, DOK3, DPF3, DPPA5, DRAP1, DRC1, DUOX2, DUSP3, DYNLT1, ECH1, ECHDC3, EEF2, EIF1AX, EIF2AK2, EIF4B, EIF5A, EMP3, ENTPD1, ETS1, EXOC6, EXOSC6, F5, FAM117B, FAR1, FAU, FBXL5, FCAR, FCER1A, FCMR, FGD4, FIBP, FKBP5, FKBP9, FNDC3B, FOS, FOXJ1, FOXP1, FPR1, FRAT1, FRAT2, FRS2, FRS3, FTH1, FXYD5, FYB1, GADD45GIP1, GAMT, GBP2, GCA, GLIPR2, GLRX, GLT1D1, GLUL, GMFG, GNB1, GPA33, GPBAR1, GPC1, GPD1, GPR160, GPR37L1, GRB10, GSTT1, GTF2I, GYG1, H2AC14, H2AC17, H2AC20, H2AC6, H2AZ1, H3-3A, HAL, HAP1, HDAC4, HDDC2, HDGFL1, HEBP2, HLA-DRB5, HLA-E, HLA-F, HMGB2, HOMER3, HOXB7, HSBP1, HSDL2, HSPA1A, HSPB1, HTATIP2, ID2, ID3, IGF2R, IL13RA1, IL18R1, IL1R2, IL23A, IL7R, IMPA2, IMPDH1, INKA1, IRAK3, ISG20, ITM2C, JAML, JDP2, KCNE3, KCNG1, KCNJ15, KIAA0319L, KLF6, KLHL3, KLRC4, KSR1, LAG3, LAMP2, LAT2, LCK, LHPP, LILRA2, LILRB3, LIMS2, LIN7A, LIN7B, LOXL2, LPGAT1, LRRK2, LSM10, LSM7, LST1, LTBP2, LTBP3, LY96, MACF1, MAGED1, MAGED2, MAGEH1, MAK, MAN1C1, MAN2A2, MAP1LC3B, MAP3K2, MAP3K3, MAP4K4, MAPK14, MAPK8IP1, MAX, MBOAT2, MCL1, MEA1, MEGF10, METTL9, MGAM, MLKL, MMD, MME, MMP9, MNDA, MORC3, MOSPD2, MPZL1, MRPL53, MSRB1, MSRB2, MTARC1, MUC20, MXD1, MYBPH, MYC, MYH14, MYL6, MYO15B, MYO1F, MYO1G, NACC2, NAPSA, NBPF11, NCF4, NDC1, NDRG2, NDUFB3, NDUFS8, NFATC1, NFIL3, NIN, NMI, NMT2, NOVA1, NRBF2, NRIP3, NRP1, NRSN2, NUDT16, OLIG1, OR4C15, OR52B2, OSBPL2, OSBPL6, OSTF1, OXNAD1, PACSIN2, PADI4, PARP1, PCED1B, PDCD7, PDE9A, PDK2, PDLIM7, PELI1, PFDN5, PFKFB3, PGD, PHB1, PHC2, PHF5A, PHGDH, PIK3C2B, PIM2, PISD, PITPNA, PLA2G4A, PLA2G7, PLAG1, PLD3, PLEKHA1, PLEKHM1, PLXNC1, POLR2A, PPP1R12B, PPP4R2, PRAP1, PRKAR1A, PRKAR1B, PRKCA, PRKCD, PRKDC, PRSS23, PSMB9, PSMD8, PTEN, PTOV1, PTPRCAP, PTPRK, PTPRM, PXK, PYCARD, PYGL, QPCT, QPRT, RAB24, RAB27A, RAB31, RAB32, RAB5IF, RABGAP1L, RABIF, RAC1, RAC2, RAI1, RALB, RALGDS, RARA, RASSF2, RBP7, RCC2, REEP5, REPS2, RESF1, RGS16, RGS2, RHOG, RHOH, RIMS4, RIPOR2, RIT1, RMND5A, RNF130, RNF182, RNF24, ROCK2, ROPN1L, RPL17, RPL18A, RPL22, RPL31, RPL34, RPL36A, RPL37, RPL39, RPRD1B, RPS10, RPS15, RPS21, RPS27, RPS27A, RPS28, RPS4X, RPUSD2, RRN3, RTN3, S100A11, S100A12, S100A8, S100A9, S100P, SAMSN1, SAP30, SCRN2, SDCBP, SEC14L1, SEC22B, SERINC1, SERPINB1, SERPINB8, SERPINE1, SF3B6, SFT2D1, SGCE, SH2D5, SLA, SLC16A3, SLC1A7, SLC22A15, SLC22A4, SLC25A37, SLC2A10, SLC2A14, SLC2A8, SLC35B4, SLC37A3, SLC40A1, SLC45A2, SLC52A2, SLC8A1, SLIRP, SLIT3, SMARCD3, SMC1A, SMIM3, SMUG1, SOD2, SOFU1, SP100, SPIB, SRM, SRPK1, SSBP4, ST6GAL1, STAT5A, STC1, STK17B, STMN1, STX10, STX3, SULT1B1, SYNCRIP, SYT15, TAF9B, TALDO1, TANK, TARP, TAX1BP1, TBCD, TBL1XR1, TCEAL1, TCF3, TCF7, THBD, TLR2, TLR8, TM7SF2, TMEM102, TMEM68, TMEM86A, TNFAIP6, TNFRSF10A, TP53I11, TP53TG3, TPST1, TRA, TRAPPC2L, TREM1, TRIB1, TRIM7, TSEN34, TSPAN13, TSPAN16, TSPAN33, TUFM, TUT7, TXN, TYROBP, U2AF1, UBC, UBE2D3, UBE2G2, UBL5, UBQLN1, UCP2, UPF3A, URGCP, USB1, USP11, USP53, USP6, VKORC1, VMP1, VSIR, VWCE, WDFY3, WDR18, XKR8, XPR1, YOD1, YPEL4, ZBED1, ZNF135, ZNF234, ZNF346, ZNF438, ZNF550, ZNF618
Column: 1755-8794-4-26-S2.DOC-2-Gene_Symbol

Paper: PMC3072303
